Source: Rummagene, which extracts columns of genes from supplementary tables. Genes are given as human symbols even where the study used another organism, and not in the table's order.

Genes (6): AURKA, CCNA2, CCNE1, CDK1, CHEK1, PLK1
Column: BMRI2022-5956526.nxml--Target_name
Caption: the interaction between CEP and these target proteins by molecular docking. As shown in **Table 1**  The result of the lowest binding affinity of molecular dockingAURKACCNA2CCNE1CDK1CHEK1PLK1

Genes (38): AKR1C1, AKR1C3, AURKA, CASP3, CCNA1, CCNA2, CCNE1, CDK1, CHEK1, CRABP2, DCK, DHFR, EGFR, FGFR2, G6PD, GLO1, GSR, GSTA1, GSTP1, HPRT1, HTR7, KIF11, LGALS7, LGALS7B, MAPK1, MET, MMP1, MMP12, MMP13, MMP3, MMP9, NEK2, NQO1, PLAU, PLK1, PLK4, RARG, SORD
Column: 5956526.f3.docx-0-Node
Caption: Table S3 Topological parameters of network nodes  Click here for additional data file

Paper: PMC9723418
